Gene lists read by software from the paper's tables and supplementary files (Rummagene). Names were converted to human gene symbols, whatever the organism studied; row order is not kept.

Genes (299): HES1, SYN1, SCAMP1, CCR4, SNAP91, KISS1R, BSN, FGF10, PTGER2, BLOC1S3, CACNA1C, CSF1, KNDC1, PRKAR2A, BBS1, TCF4, CFTR, CACNA1G, ZNF831, RYR3, HEXB, SYT1, TCAP, CACNG4, PHOX2B, FOXO3, NR2F1, MAPK3, CHRNA9, KCNQ5, SCARF1, CNGB1, RAB27A, GNB4, CSF1R, PDS5B, DNM1, JMJD1C, HTR2C, MAP2K1, ARHGAP35, DRD2, ARHGDIB, DAO, NGF, CASP3, PAK3, ANAPC5, JPH2, FGF12, TEAD2, OTX1, CXCL10, TXN2, LRP4, PROP1, DAB1, TPCN2, ARHGEF15, KCNC3, LRRK2, TPBG, BATF, CNTNAP2, NTRK2, ETFB, CD44, P2RX7, HSP90AA1, SLC6A13, MECP2, RIC8A, CNIH3, BSND, RGS10, KCNC4, S1PR3, LGALS3, NFIX, RDH10, PAK1, SUFU, FOXD1, BMI1, SYBU, LHX2, C3AR1, STX1A, UBR3, DCX, SRI, SLC9A1, KCNN1, DRD1, CUX2, TSSK6, CCKBR, GCLC, SDC2, AXIN1, NMB, TUBA1A, GABRA2, CPLX2, DOC2A, GNAI3, PDE11A, CDK5, LMNB2, KCNJ14, ATP1A3, ABHD6, KCNJ16, ECE1, SEZ6, SNAI2, GRIA1, ETV4, PIP5K1C, MGAT5, ICA1, ANAPC2, TNF, UNCX, EPHA7, UGT8, ABHD17B, NR6A1, TMOD2, CACNG5, FABP7, TAC1, HLA-DPA1, SYT12, SPP1, SHANK2, PRKAB1, ROBO1, EEF1A2, CERS1, PTEN, PDE2A, UBE2M, ANO1, PENK, DOC2B, ATP2B2, KATNAL2, SUV39H2, WASF1, ITPR2, TFF2, FMR1, NAV2, KIT, GABRP, ZIC2, METRN, SOD1, KLC1, KCTD16, BCL10, FOXD4L4, GNB5, PSEN1, NRAS, BRPF1, LTB4R, NGFR, PPP1R9B, MCHR1, POFUT1, PCDHB11, HLA-DQB2, CATSPERG, POLB, KRAS, CASR, HIRA, KCND3, DTNBP1, GRIN2A, SLC5A7, FOXD4L1, NPY4R, SYN2, CALM1, DRD4, SYT8, UNC13B, PTPN6, AP3M2, OLIG2, TBX15, STXBP1, NLGN2, POU3F1, BRD4, MAP3K14, CNTF, BBS12, GNG5, GABRR1, PCM1, PTGER1, CACNA1S, DPH1, DYNC1H1, FOXG1, SEC16B, PDLIM5, ARL6, MTMR2, NCOA3, SP3, NCALD, KCNG1, SSBP3, AP5M1, PDE3B, GRIN1, KIF2A, WNT2B, GLRA3, CLN3, EDNRB, ATP2C1, SIPA1L1, PLXNA4, GSK3B, LRP6, CLTC, GMPPB, FOXP2, XCL1, ATP1B1, DRD3, IRAK3, GLB1, TRPC1, KITLG, GLT8D1, LAMA4, NDEL1, SLC22A1, FGFR2, MMP9, KCNA7, CNTN2, BMP4, TFAP2C, CELF4, ITGB1BP1, GRID1, FEZF2, CLDN5, LMX1A, VDAC1, SHANK3, TRNP1, YWHAE, NFASC, OCRL, ISL1, WNT7A, GNAI1, CHRM3, TAMALIN, OPRM1, IL21, RAB7A, USP18, TLR2, SLC18A2, AFG3L2, PTCH1, KCNQ1, OXT, FRS2, VAX1, DMP1, MYBL1, LIG4, HOXA1, CLTCL1, RUFY3, CDK5R1, CCKAR, SYN3, SCN1B, CHRM1, LBR, SALL3, NPY1R, CHRM2, HLA-E, SMO, ESR1, TFAP2A
Column: NIHMS1537448-supplement-SI_dataset_2.xlsx-SI_Dataset_S2_MAGMA-neural-gene-Unnamed_39
Caption: of 698 manually curated gene sets with a neural theme (subdivided into eight categories) (**Supplementary Dataset 2**)

Genes (285): IGF1, GABRR2, FMR1, C11orf87, CALM1, PDHB, NPAS2, TUBA1A, REST, HSPA5, EPB41L3, LPAR1, PTEN, PRKAR2B, MAP2K2, CDK5R1, SMO, PTCHD3, OXTR, LRP2, LHX8, GNL3, TXLNG, NR5A1, CACNA1A, DYSF, THBS2, LLGL1, HAP1, HMG20A, DVL2, TNF, FOXD4, DISC1, PAX8, CA1, DSCAM, SOX1, SYT1, HTT, CLIP2, GLRA3, CHRM2, CCN2, DNM1, TRIP11, ITPR3, DLG4, CACNG8, SYT2, PENK, PTHLH, SYP, MECOM, DIXDC1, VDAC2, H4C9, ARHGAP35, BRAF, RTN4, PTS, FOXH1, EGFR, HES3, KDR, PCDHB10, HLA-F, TH, GCLM, ZNF423, NETO1, BBS2, BCL2L11, OTX2, GNG2, SHANK1, LRAT, JPH3, NKX2-2, GLI2, CAMK2A, RORA, PTK7, SLC17A7, SLC22A3, SHANK2, FERD3L, CNIH2, GRIN2B, GNAI2, KLK8, PICALM, SCNN1A, DCLK1, LMO4, HLA-DRA, CBFA2T2, LMX1A, IL25, CSF1R, TCF3, PLA2G4A, NMBR, SYT6, TAC1, STX1A, RTN4RL1, SALL1, ARPC2, TRPC3, GSTM1, ATP2C2, WNT3A, NR2F1, SLC3A2, KCNA10, CHRM4, GABRQ, NEBL, IL18, EIF2B5, SHC3, KCNH1, VEGFD, SLC18A2, NPY2R, SORCS1, GNG7, GNPNAT1, KCNC4, FOXA2, SLX4, CIT, CA5A, GABRA3, NIPBL, GNB5, NPY1R, DCX, EPHB1, GABRR1, LPIN1, NPY, ARHGEF6, BAIAP2L2, RARB, ROCK2, CPLX4, LDLR, FOXD4L6, SZT2, SPP1, ANTXR1, KCNS1, EPM2A, DRD5, DVL1, ABCG1, FOXD4L3, MECP2, SLC18A3, TWIST1, SGIP1, CAV1, DTX2, EIF4H, EDN1, ANAPC7, NUMBL, HOXB2, KIF26A, CASP9, SLC6A5, RPH3A, PAK3, USP10, SLC26A5, JAK2, KCNK1, GIT1, PLXNA4, DAB2IP, VAV2, KAT5, P2RX6, IRAK4, CPLX2, CP, LMX1B, SPART, TWF2, NOS2, ARL3, PROKR2, F2R, GRIA2, ANAPC4, PSEN1, VCL, HLA-DPB1, CAPRIN1, DOC2A, PTPN9, CLINT1, CNGA2, DMAC2L, FBXW8, NLGN3, SATB2, GNAO1, SERPINE2, CIITA, SHISA9, LEF1, EDNRB, TGFB1, CD47, TBL1XR1, MYC, EDA, TBX1, GRID2, PPIA, NPC1, MTMR2, CD247, GLI3, MITF, SEMA3F, EYA1, NLGN2, MAP2, PTK2B, NCAM1, SYN3, PKD1, CNN2, GATA3, MARCKS, STRN, AXIN2, CHRNB2, DUSP10, KDM1A, KCNE1, DOC2B, TNR, CHRM3, FGF14, SEC13, WNT10B, LUZP1, GPR26, SCN8A, DNM2, CCL2, CCR5, ATAD1, PTPRN2, BTBD9, COPA, DRD2, CPLX1, RAB10, DNMT3B, POU3F2, NDEL1, TACR1, MAPK8IP2, DYRK1A, KCNN4, PSAP, KCND1, NTRK3, TLR4, SSBP3, FOXC1, NRAS, FOXF2, CNTFR, KCNJ15, HRH3, SPTBN2, FCHO2, THY1
Column: NIHMS1537448-supplement-SI_dataset_2.xlsx-SI_Dataset_S2_MAGMA-neural-gene-Unnamed_40
Caption: of 698 manually curated gene sets with a neural theme (subdivided into eight categories) (**Supplementary Dataset 2**)

Genes (292): CFL1, BCAT1, NPY1R, SMAD2, LHX1, HOMER2, CNTN1, KCNQ1, GTF2IRD1, ZDHHC17, MYO6, STAT2, HLA-G, NIPBL, POMC, ANAPC5, KCND2, HDAC2, DENND1A, EEF1A2, CLTCL1, MESP2, ATP1B1, FYN, TRPM1, GNAI3, NFIX, FOXD4L4, PCLO, HCRT, FEZ1, NOS1, SYK, KDM5C, NR4A2, CD40LG, DYNLRB1, NLGN4X, HSD17B2, USF1, CCDC7, CDON, ANAPC2, MAOA, PRKN, CA5B, PTGS2, PBRM1, FOXD4L5, HLA-DRB1, SOX2, SLIT2, RASGRF1, CRX, CELSR1, GRID2IP, TNNI3, AFF2, CCN2, CRIPT, APH1A, RUNX1T1, VDAC2, LITAF, NR4A3, PKD2, MPDZ, ATP4A, FADS2, AMPH, EDN1, IRS1, RAB5C, DRD1, CAMK2B, PTPN6, CHRNB3, KRAS, FGF2, LMAN1, NTF4, CHRNA2, CUL7, AMER1, ID4, WBP1L, EPHB2, F2RL1, SLC18A3, HIF1A, LEPR, SLC6A3, GADD45A, NDEL1, AXIN2, CNR1, CACNG7, SCNN1B, NDUFA10, EN1, SNTB2, FOXC1, PRKX, LRP6, SLC17A6, P2RX6, CDH8, CHRM4, NLGN3, ARX, WNT1, ZEB1, OPRK1, SALL2, MAP6, SLC22A2, GAS6, CLDN5, HOMER1, MAPK1, GNG10, DRD3, FZD3, RNF128, SCN10A, SOX9, AGA, TNF, NAPB, GNB1, KCNJ16, DNAH5, DZIP3, INS, ARHGAP33, PLXNA3, VWC2, UBFD1, CACNA1B, NBEA, CHRNA7, FOXC2, WNT2B, DOC2A, FXN, CHRNA4, KCNH2, TULP1, PIK3C2A, SYNPR, TIMP2, NR2E1, STIM2, RTN4RL2, ASPNAT, TRPC5, LAT2, PLA2G4B, PPP1R26, RUNX2, ANAPC11, NRG1, TIPARP, ACSL6, KCNB1, SKOR2, TBX15, EGFR, EDN3, MAPK8IP3, SIM1, CPT1A, SNCB, MAP2, GABRR3, APOL1, HLA-DQA1, ARHGEF9, REN, NRP2, NKX2-1, CLIP2, PICK1, LGI1, CALM2, PALM, ANO2, HPN, PMCH, DOC2B, MLF1, GDNF, PLAT, MEF2C, BBC3, CAPZA2, ATP6V0D2, GNG8, GJD2, KCNS2, RAB3A, SLC17A7, CHD8, LOX, UCHL1, RFTN1, PLXNA4, CPLX1, VMA21, NOG, CLN6, PLCB1, VDAC3, MBD4, ADGRL1, PTEN, GPI, ADCY10, FOS, MITF, BBS4, LRP2, PPARD, COPB1, FOXD4L1, NCALD, PICALM, FGF8, GLI3, SLC26A2, JUN, MYBL1, GPR139, CHRNA6, EDN2, GPR37, CCL3, OTX2, MARCKS, CADPS, CTNNB1, CA12, ALX1, GRIA3, LBX1, COL4A1, NPY5R, ITSN1, PTK2, LCT, GRIK1, GABRA4, NIPAL3, SHANK3, TRPC4, KCNB2, SHH, SMARCA1, GABRR2, OTP, KCNF1, LBP, ATXN1, KCNMA1, GAP43, ARHGAP21, RGS10, TRPC1, DIXDC1, MTPN, SYT1, AP3M2, E2F1, TNFRSF1A, PCNT, RAB8A, NRGN, IGF2, NPC1, C1QA, HYPK, ADGRA2, GPR161, DNM3, CCR8, NKX6-1, KCNK2, BCL10, CALM1, PUM1, PCDHB9, BCL11A
Column: NIHMS1537448-supplement-SI_dataset_2.xlsx-SI_Dataset_S2_MAGMA-neural-gene-Unnamed_41
Caption: of 698 manually curated gene sets with a neural theme (subdivided into eight categories) (**Supplementary Dataset 2**)

Genes (280): TNKS, STX1B, ALS2, MAN1A1, ZHX2, MAPK8IP1, P2RX6, HIP1, SNAP25, JUN, HSF1, TCF12, WDR36, CXCR4, KCNK3, ZEB1, NRXN1, NLGN2, ATG7, GRIN2B, EN1, CHRNB4, AK7, JPH4, RUNX3, MECP2, PAX2, GRIK2, PAK2, DDIT4, EPS15, ARID1B, DIPK2A, CALM3, TRPC5, CLIC3, GHRH, NME5, ZEB2, NOTCH1, ATXN1, MAGED1, TRHR, HSPA8, NOG, DOCK3, CHRD, SOX9, WNT3A, SH3GL2, STK4, MMP9, GNG11, DUSP1, EEA1, SLC32A1, PCDHB6, AP3M2, NPC1, KCNC1, GNB5, GRID2, RBFOX1, ILK, CNTF, KCNJ1, PPP1R1A, CACNA1D, SLC18A2, NR2E1, PTPRO, MAP6, PSMA7, PLXNB2, CAMK2A, PLXNA1, FGF10, POMC, TFAP2C, MNX1, ARC, BNIP5, SPTAN1, SNCA, DNAJC6, TRPC3, NUP133, SMAD5, NPY5R, GAS1, LHX5, SOX1, FOXD4L6, CTF1, EPHB3, RPS6KA6, ZIC2, ARX, EN2, VDAC3, FGFR1, FGF22, GNGT1, SRGAP2C, FOXI1, HECTD3, EGR1, GABRA5, CTSC, FYN, FREM1, PLXNA3, EDNRA, CRIPT, CHD3, GRM5, IDUA, TRNP1, SGIP1, LMO4, INS, MARCKS, HIF1A, RAB3A, KCND3, SREBF1, IL17C, TRAF3IP2, ALDH1A2, OCA2, TNFRSF1B, TYROBP, ICA1, AKAP6, KCNG1, CEND1, NAPA, RHOB, E2F4, TNF, CPT2, KCNK1, GSK3B, TSC1, GRN, CHRNA3, AKAP5, LEP, RALA, BEST1, DRD2, VEGFA, ARHGAP32, FAM222B, LMNA, GNS, VDAC1, NFIB, FOXD4L3, KCNQ2, MPP4, GNG12, LAMB1, OPRM1, PLCB2, GAD1, CYP17A1, NLGN1, CACNG6, COL4A2, SIRT1, PARD3, TSKU, SLC6A3, KLK6, H1-5, ALX1, EHMT1, CA14, TEK, GHRL, GNB2, MAP1B, TTYH1, COPB2, PTK2B, ATP4B, CNTNAP2, HDAC4, PLAT, HOMER1, FEZF1, TEX14, SHISA6, CLOCK, KRAS, MYG1, CAMK2D, ATP6V0E1, PFDN1, CP, SPTBN2, SALL1, BCL2, ANAPC7, GORASP1, SCNN1D, PUM1, TNFSF11, ADAM2, LMX1A, SCTR, CITED1, FIG4, MTMR2, MYO6, CACFD1, GRIN3A, FOXD2, KCNS3, PLA2G4C, YWHAH, LRRK2, PAFAH1B1, HLA-DQA2, CHRNA7, ANKH, PTPN9, GNAI1, POU4F1, NTSR1, UBE2K, RB1, PTK2, COMT, RAB3GAP1, SIX3, KIAA0319, DISC1, CFTR, OPRL1, CTSK, PNOC, GLRA1, LST1, CHL1, SLC6A1, MAPK3, DHCR7, SOX10, CBFB, PCSK9, WDR82, ENKUR, CD81, VGF, LIN7A, PPP1R1B, SLC6A5, EFNA5, PPT1, CHRNG, EGFR, FLVCR1, TH, STAM, MYO7A, CHRM5, ARHGAP35, GCM2, CPLX3, PROKR2, CACNB4, SLC22A3, PSEN1, CD276, GHR, CTNNB1, GPX1, SMAD3
Column: NIHMS1537448-supplement-SI_dataset_2.xlsx-SI_Dataset_S2_MAGMA-neural-gene-Unnamed_42
Caption: of 698 manually curated gene sets with a neural theme (subdivided into eight categories) (**Supplementary Dataset 2**)

Genes (281): TTL, FOXG1, ELAPOR1, HLA-DQB1, SPTBN4, TGIF1, CLASP1, PAX3, SLC22A3, SRR, CLOCK, CD300LF, PSIP1, ESR1, COL4A1, NPY4R, IGF1, ARHGEF15, TGFB2, SYN3, RBL2, LMX1B, BCL2L2, CACNA1S, GNAI2, SLC22A2, HTR3B, FGFR2, KCNF1, NNT, ATP6V1C2, PSMG2, HLA-DPA1, CANX, GCLC, YJEFN3, PRKCB, HESX1, DAB2IP, GDF11, H2AC11, NR4A2, UTS2R, GATA3, HPCA, GABBR1, PAPSS2, CUL2, FZD6, TP53, MAPT, TRPC6, NRN1, MBD2, CUL3, NPSR1, GAP43, SMAD2, CLPS, PTEN, ERBB3, PAX5, EFNB2, PDSS1, OPRM1, GDNF, DRD3, RAB5C, HPRT1, TMOD2, P2RX1, LHX2, TCF3, KLF7, NRXN2, NEIL3, KCNC2, SNCG, MSH2, NSF, GABRA6, GNB3, PRKAR2B, CAPRIN2, LEPR, SHC1, NAPB, NTF3, AP3D1, CSK, CAMK2G, PHGDH, TANC1, GNGT2, FOXD4L4, LRRC1, ARHGAP32, SHANK3, KDM6B, SIX4, MED12, SFRP1, LIG4, ATP12A, CLN8, AP3B2, CHRNB2, PAX6, POMC, UCHL1, TCF15, SYT7, DDO, CEP290, ACTR3, FOXS1, MYCBP2, PHOX2B, NAV3, STON2, DLEC1, PDCD4, HTRA2, CAMK2B, NTRK2, KCNJ2, GLRA2, TTYH3, PLA2G4D, SNCB, GRIK3, HBA1, TSC1, STAU1, SNAP25, SYT9, RIMS2, TOP2B, PCSK9, HSF2, CYP51A1, NMBR, HIF1A, PRKACB, BORCS7, JUP, PICALM, CBL, ANAPC11, ATP7A, PCDHB4, OXT, VDAC3, KCNH1, CATSPERB, LRRC7, SYT3, MEF2C, CHAT, FOXC2, MMP3, SKOR2, PHB2, NCAM1, VWC2L, SH3GL2, GNG12, SREBF2, CTNNB1, KATNB1, GPR143, SLC17A8, CELSR1, CRMP1, LDLRAD4, MIB1, ABCG2, CXCL14, KNG1, RPS6KA3, GNB4, IGF2R, EDNRB, COPE, BCL11B, MN1, IQSEC1, CRACR2A, RTN4, FRMPD4, CTSK, GRIN1, NLGN1, EN2, NEUROD2, CALML3, DISC1, CACFD1, TRPV1, CHEK2, NRDC, LRRTM1, PLCB3, CDK5, RYR1, HRAS, TNR, CCL2, KCNMA1, PTPN22, SPHK1, MOCS2, SLC1A1, SOX11, RNF6, SLC6A4, FCGR1A, CHRNA4, FOXA2, SLC12A6, ERMN, DLG3, EIF4H, MAG, SCNN1G, ADCYAP1R1, CHRNA1, REST, KCNQ3, NFIX, GNAI1, MAP3K4, MMP14, KCNV1, CNTN3, SNCA, SLC6A3, MAN1A2, CA2, SERPINE2, BNC2, FOXD4L5, ANKRD11, LRFN3, FGF2, ECE1, MAP3K12, CDK5R1, CORO1A, MSI1, EGR3, KCNK2, GRID2, GRIK1, CDON, UNC13A, PRPF19, MET, CACNA1H, UGT8, GAD2, CHRND, RGS14, NAPA, BSND, SLC30A1, KIDINS220, ATF2, CDH5, TDG, BAIAP3, DSCAM, HOXA1, DOP1B, FMR1, PTPRS, CTSD, BMPER, RELN, MAP1B, TFPI
Column: NIHMS1537448-supplement-SI_dataset_2.xlsx-SI_Dataset_S2_MAGMA-neural-gene-Unnamed_43
Caption: of 698 manually curated gene sets with a neural theme (subdivided into eight categories) (**Supplementary Dataset 2**)

Genes (266): ROCK2, VAMP2, DLL1, ID4, HAND2, CHD7, PCDHB3, MAN1B1, TP73, SPTBN4, MYD88, CHRNE, CALML5, PCNT, MMUT, PROX1, LTF, MSX1, PTEN, EGR2, RNF6, CHRM2, PLK2, DCTN1, GNG13, GRIA1, GLI3, COL4A2, VLDLR, TEX14, MECP2, OXTR, SP4, OPRD1, FRMPD4, TGIF1, CYP51A1, GTF2IRD1, PSEN1, HLA-DQB2, CDON, CSPG5, FKBP1B, LRP6, ERBB3, NOS1, NRXN3, SCARF1, CREM, CCKAR, SHANK3, RIMS3, CRYBB2, UCP2, MAN2B1, AP3B1, SLC1A2, PEX2, SH3D19, EPHA4, FOXG1, ERCC8, LRRN4, BTLA, TGFB1, BARHL2, TEAD2, CHRNA7, P2RX2, ROBO1, PRKN, EBF1, HES1, KCNQ1, GLS, KRAS, NTRK2, KCNS1, UCN, CRKL, COPG1, ATP6V0D1, GABRA1, EDN1, TBX21, GRIK4, ST8SIA4, BCOR, LEF1, MADD, CASP3, MAP1B, GHSR, TTYH2, MT3, FZD3, ATP7B, GABBR1, KCNH2, CADPS2, SULF1, GAS1, SGK1, CNIH3, TGFBR1, CDKN1B, EMX2, OPHN1, ARK2N, FARP1, CLASP2, CALCRL, NDE1, NPAS3, CITED2, MEP1B, SEZ6, CSNK1A1, SNCA, TRPM2, HLA-DRB5, TP53BP2, ANAPC1, GNAI3, RACGAP1, SYT6, MUSK, TIMP2, NCAN, WNT3A, NCKAP1L, SLC18A1, MAPK8IP2, GNG3, RCAN2, TBX1, ARX, NDRG1, TSKU, CHRM1, LYNX1, SEMA4D, HLA-DPB1, REL, KCNG1, NKX2-2, MEN1, USP14, GNAI2, CACNA1E, CAMK2D, KCNJ3, KCNA5, SNAP25, OPRM1, GLI2, PPP3CB, NF1, DRD4, SST, LMAN1, LRP1, MDM4, DIAPH1, CBS, CSF1, GJC1, PAH, FMR1, DLX2, USF3, BSND, CCL3, HES3, KITLG, SFRP2, CD207, SHISA9, KCNK3, RYR2, RIMS1, SH3PXD2B, SCLT1, ADGRL3, HOXA1, PAX6, ITGB1, NETO2, FGFR1, SLC6A4, RAB3A, DPCD, NTF3, ELF1, DACT1, SLC6A5, STX1A, GPHN, LGI1, F2, OPN1SW, IGF1, GCLM, AVL9, YWHAE, ESR2, CHRNA10, GSTO1, H2AC12, CNR1, NRP2, SOX2, KCNIP3, GNG8, PHC1, GRIK2, OXT, AP1M2, GABBR2, PDE2A, CAMK4, GABRB1, HOXA2, KCNC3, MTMR2, RTN4R, CLCA2, SRC, LIPE, CEND1, NLGN3, USP34, L1CAM, DISC1, ZNF480, PFDN1, WNT9A, PLCB4, CA4, NLGN1, PTGER1, CKB, KCNV2, PDGFRA, HTT, FLT1, SCN1A, ARID1B, GLRB, NPY4R, SRCIN1, RPS3, ZNF24, WAC, KCNE1, DLGAP3, HNF4G, AVIL, PRKAR1B, GLRA3, TRIM9, PLA2G4E, TH, PRKCG, MKKS, MCU
Column: NIHMS1537448-supplement-SI_dataset_2.xlsx-SI_Dataset_S2_MAGMA-neural-gene-Unnamed_44
Caption: of 698 manually curated gene sets with a neural theme (subdivided into eight categories) (**Supplementary Dataset 2**)

Genes (260): ZEB2, H2AC13, EEF1A2, SPRY2, P2RX6, NKX6-1, CDK5RAP2, EPHA2, IPMK, GNG2, HOXA3, PEG3, FLOT2, GM2A, KLF7, SZRD1, ABCC9, KCNQ2, MAPK1, SV2A, BDNF, ZMYND11, FOS, MESP1, SLC29A1, PINK1, GADD45B, SHH, CHRM2, RIMS1, NKX2-1, MC4R, FARP1, MAGED1, TACR3, LHX6, LRP8, USO1, CELSR1, PHKB, GRIA1, KCNC4, PTPRS, CHD7, DDX52, MYO6, CACNA2D2, NEDD4, CHRNA2, STXBP5, SLC5A7, SGK2, EN1, USP44, MBD1, GALC, CNIH2, PRKCG, F2R, HLA-E, GIP, GBX2, PDLIM5, GAL, MEF2C, BEST3, SYNGR3, MYH10, CFL1, TP73, LEF1, EFNB1, OCA2, STX1A, TRAF6, TUBB2B, CRMP1, DNM1L, MAN1C1, GNAL, FABP7, POSTN, TFAP2A, APOL1, RTN3, SMAD1, HES1, NOTCH3, BMS1, MID1, PDE11A, MAP3K12, CASP6, ATP8A1, CAMKK1, EIF2AK3, TRIO, P2RY11, CADPS, PSMG2, IL6, PLA2G4F, TIGIT, PKD1, YWHAZ, SYN3, UCN, SYP, SORT1, GRIK3, SLC18A2, PTPRD, GALR1, GPI, SNCG, GLS2, DIAPH1, TLX3, CSNK1G1, HOXA1, GLI3, CXCR4, NREP, RYK, LMO4, NR2E1, PTPN11, SNCA, OTC, PARK7, UCN3, CKMT1B, SLITRK5, RGS4, LINGO1, PTBP2, PLAT, WNT3A, STK36, GDF6, PAFAH1B1, SLC5A2, GREM1, POGZ, SH3GL2, DLC1, CALY, PREX1, ITGAV, SHANK3, B3GALT2, FMR1, SESTD1, GATAD2B, TRPC3, NTRK3, KCNJ10, KCNJ4, TECTB, ROBO1, EBF2, KCNC2, UNC13A, NLGN2, DLX5, CHRM3, CSF2, ESR2, GNG4, SERPINE1, ARHGAP12, SRGAP2C, HLA-DQA1, CNTFR, GABRB2, GRIK5, CACNA2D3, PITX3, NLGN3, MARK1, COPZ1, RELA, NRXN1, SLC1A3, STX3, HLA-DRA, HTR5A, PIP5K1C, CLTA, STMN2, CHRNA9, PPP3CA, WFS1, ELN, OPA3, ARFGEF2, BDH1, OXTR, KRIT1, CAMKK2, EPHB6, KCNG2, DYNC1H1, MSI1, NAIP, NMU, SCAMP5, KCNMA1, NCOA1, CAMK2G, GNAI3, TRPV1, NPTX1, IL23A, APBB1IP, EDNRA, SCN2A, CLCA4, SYNGAP1, GRIA2, FOXC1, MTTP, CALML6, PCDHB2, PEX7, PPP1CA, CHRNB2, DLG5, ROBO2, LRRC4B, CA6, CSTB, GABRA2, HTR1B, NRAS, KCNJ1, AS3MT, EEA1, ENPP2, RYR3, KCNAB1, KRAS, FOXD4L6, MAP1B, CHRD, PTGS2, CHRNG, DLG1, NFIA, ANAPC2, SCAMP2, SMO, RB1, KCNS2, NPHP4, MAG, LPIN1, FOXP3, CCKBR, STX1B
Column: NIHMS1537448-supplement-SI_dataset_2.xlsx-SI_Dataset_S2_MAGMA-neural-gene-Unnamed_45
Caption: of 698 manually curated gene sets with a neural theme (subdivided into eight categories) (**Supplementary Dataset 2**)

Genes (254): PHOX2B, CSF3R, ATP2B4, PDHA1, EPS8, SLC27A5, KCNJ2, WNT3A, TMUB1, CTNNB1, SLC1A6, DEAF1, GNPAT, NEU1, CYP2C19, RFX4, P2RY1, CSPG5, KNDC1, KCNQ3, SLC17A6, MYO7A, UBE3A, ATG12, NDE1, RET, PLCL1, HLA-DRB1, CHRNA3, CKMT1B, GABRB3, PRLR, MDK, NTS, KCND2, CHRM3, MAPT, VEGFA, PIP5K1C, NRP1, PLCB1, SCN8A, MTOR, PBX3, BCL10, CASP9, GRIA2, ANKRD11, CHAT, SYNGAP1, CLIC3, GPR161, NLGN4X, UQCRQ, GNB1, GRIN1, GRIA3, YAP1, SYT1, CNOT3, PDE11A, DLX1, SLC6A1, PCSK1, KLHL22, EIF4H, RYK, FGF19, CPD, SYP, MAPK3, CATSPER1, NRXN1, CUX2, CD36, NF1, CARTPT, HOXB1, H2AC14, BMI1, CNTN1, CDK5R1, UNC13A, ARX, TLR9, NRXN2, SYT6, ZFAND4, MIMS2, SHANK2, SEMA6A, NOG, SCG5, KCNJ5, ATAD1, CIT, HRG, ERBB3, ASPM, DLX6, NEUROG2, GLUL, NCMAP, ZEB2, DLG1, STX5, EGFR, TH, EN1, MSGN1, KCNS3, FOXG1, KIF5B, PPP1CB, TWF2, NFKB1, COL19A1, STX7, TENM4, MAP2K1, PLEKHA1, NHERF1, GRIA1, HUS1, TLR8, TOP2B, SLC18A3, SYN1, SPMIP8, STX4, SMAD9, GJA1, FKBP5, GNG3, CA7, ID2, BAG6, IL27, TWIST1, PKD1, KCNMB1, CREB1, SLC3A2, EDNRB, PKD2, UTS2, RGS14, TYROBP, CTNNA2, CLCN3, SGK3, KCNAB2, CLIC4, MKKS, HLA-DQA2, ZP3, KCNG3, PRSS12, FLT1, FGFRL1, ITGB1, RGS2, MAML2, OTX1, COQ7, WNT1, NKAIN1, KCND1, GDF2, NRTN, GLRA1, NPS, OXT, NTRK2, PEX13, FOXD4L5, RAB3A, CHN1, ATXN1, CHRNA10, EHMT1, ESR1, INA, AKAP9, CER1, GNAO1, F2RL1, NGF, ANO6, ATP8A2, EFNB2, SERPINE1, SOX8, CAMK4, ABLIM1, GHRL, KCTD12, SNAP23, OPRM1, INSM1, TULP3, SCAMP3, ATG9A, CADPS, CAMK2A, NAPA, SLC17A8, PSEN1, SEMA3F, SYT2, SLC25A19, TECTA, L1CAM, HOXA2, DLGAP2, GABRA5, MSX2, CITED1, MBP, CORO2B, MSX1, NKX6-2, SYNGR2, GNG5, SPR, NPY, HLA-F, STX1A, GPX1, PPP1R9A, ARFGEF2, EPB41L4B, MBD1, GCK, INS, ZNF335, BDP1, CX3CR1, POU4F1, DOCK3, HOMER2, STIL, PALLD, NPY4R, KCNQ1, NFIB, NEB, CDH5, SOX2, RAB17, GDNF, GAP43, CNR1, MAN2A1
Column: NIHMS1537448-supplement-SI_dataset_2.xlsx-SI_Dataset_S2_MAGMA-neural-gene-Unnamed_46
Caption: of 698 manually curated gene sets with a neural theme (subdivided into eight categories) (**Supplementary Dataset 2**)

Genes (244): PCMT1, CASK, NRAS, WNT8A, RNF10, YWHAE, SNAPIN, ZSWIM6, NME7, LIMK1, SSTR2, KCNJ3, PRRX1, ANKRD6, L2HGDH, EN1, TP53BP2, GNG4, KCND2, NKX2-8, OSER1, PCSK2, JUN, YBX1, SKI, CAMKK1, ABCC8, NR3C1, PFN2, APC2, MCPH1, IL1RAPL1, PTK2B, CAMK2B, H2AC15, FBXO45, KCNG4, RIMS1, POU4F2, SYT10, CTSD, CHRNA4, VDR, TFAP2A, SLC12A1, CLIC5, EFNB1, GNAI1, AKR1C1, CYP2D6, CLCN6, SOX3, GPM6A, PDGFB, GRIA3, HSPA8, HYDIN, OVGP1, LHX5, PAK4, PPT1, GTF2IRD1, SOX2, KCNN1, MED12, ITGB1, KCNJ6, GDNF, GRIN2A, MYCN, STXBP1, NLGN2, MOCS1, MBP, FMR1, PITX2, CDK5R1, NLGN1, SLC17A7, KCNS1, HSPB1, MAP2K2, KHDC3L, CDON, NEUROG1, HDAC4, WFS1, SLC17A5, MYH10, HOXB1, SCRIB, SLC8A2, RORA, CNTN2, DLGAP1, STRA6, KIT, SSTR1, OTOF, CADPS2, VIM, NOG, CITED2, STX1B, PPP1CC, HLA-DQB1, KCNE1, DAB1, BTBD9, SIX4, CDKN1A, MDK, GNB1, GFI1, RGS14, ITGB8, OXTR, NME5, NHLH2, STX1A, GRIN2B, CLCN3, GIPR, EIF2AK2, GSX2, TRDN, NTRK2, PLCB2, PCGF6, LRRK2, GNAQ, ESR2, FSHR, PEX13, SPAG9, MAN2A2, PAFAH1B1, MYO1D, SEMA3F, TH, SLC1A7, NDN, HLA-G, SOSTDC1, GNG7, NPFF, P2RX3, DLG1, QKI, RUVBL1, CATSPER2, PIP5K1C, MSH2, NEUROD4, HRK, SLC6A2, GAPDH, TRPM4, CSPG4, PRDX2, SCN9A, BHLHE22, LHX3, CDK5RAP2, KCNJ1, SLC32A1, SYNGR1, CHN2, FAM177A1, SCN1A, EPM2A, NCKAP1, TJP1, CUL5, CHRNA1, GLRB, GRID2, EFR3B, DLX2, PPP1R9A, MAPK9, COBL, CISD2, BMPR1B, CPE, EP300, GABRD, CCDC160, ATP8B1, KALRN, PTPRZ1, SYNJ1, GAS1, MT1E, PLXNB2, CA9, CAP1, SLC17A3, EDNRB, AP3M2, CLTCL1, SCARB2, WASF1, MBD3, SYNGAP1, VAMP8, SNCB, PRKCG, NFIX, GABRR3, EGFR, OPTN, SHANK3, DNAH5, PRNP, IL21, CHRM4, GRIA2, SYNDIG1, FAAH, DLL1, RGS4, TNFRSF11B, CTSZ, ATXN7, GLI2, HESX1, TXLNB, INPP5A, BMP4, CAV1, DLX1, PRPF18, CHST3, HOXB2, DOC2A, GRIA4, ATRN, RFX2, CX3CL1, DAGLB, ID4, IGF2BP1, PHF2
Column: NIHMS1537448-supplement-SI_dataset_2.xlsx-SI_Dataset_S2_MAGMA-neural-gene-Unnamed_47
Caption: of 698 manually curated gene sets with a neural theme (subdivided into eight categories) (**Supplementary Dataset 2**)

Genes (254): SFTPB, NR4A2, SLC8A1, LIAS, BEST4, ARFRP1, CHRNA5, GDI1, SYNGAP1, CUL3, CHST11, CLCA2, ROR1, ARHGAP35, FGF7, SLC24A2, PAX6, CHRM1, CCR7, CARD6, MCPH1, AXIN1, GNAZ, UBE3A, OTOF, GRIN3A, HOXB2, CDK5R2, PTCH1, TXLNA, CPLX2, SLC17A5, MECP2, ST8SIA2, ENTREP2, ATP6V0D1, MAP2K5, MAP3K12, NEUROD1, SLC17A8, MT3, GNG10, GNG5, ERBB3, SKOR2, LGR4, SNCA, MIB1, DDR2, SLIT1, CRH, UACA, RASGRF1, RORB, GIPC1, TAL2, PGAP1, HSPA8, SCRIB, CNTN2, MAPK3, CSGALNACT2, MANEA, EEF1A2, FGF2, UBE3C, PDGFA, NEK1, CACNA1B, HRH3, KRAS, ESS2, NRP2, KCNJ8, PMCH, HTR1A, BCAP31, CLIC6, GAS1, ARHGEF9, NFIA, SLC14A1, SNAPIN, DAB2, GRM4, RIMS1, WAS, ETV4, KCNH1, GNAS, MGAT5B, TACR1, CCKAR, TRIB2, PLCG2, FURIN, LZTS1, KCNH2, MPZ, C21orf91, TAF5, AIFM1, SCN1A, ATP8B2, PDGFRB, GNAI2, BNIP1, S1PR2, RIMS2, ETV5, KCND3, DLG3, EGFR, SPAG6, AP1G2, BMPR1B, CNR1, DLX5, ACSL6, EIF4G1, ITPK1, KANK1, KRT6A, FEZF2, MAPK8, EN2, CD63, SMO, RGS14, FOLH1, SYP, ZNRF2, CDC26, KCNS2, ASPM, GBF1, F2RL3, CSRNP1, CHAT, NOS2, SKI, ATXN1, SERPINE2, GLI3, AP3D1, ANAPC1, ARHGEF10L, RFX4, HOXB3, SLC9B1, NDUFS4, CAMK2D, LY86, DRD2, DCLK1, KIF2A, ACTR3B, DLL1, PCDHB16, TP73, CRIPT, LHX5, MICU2, GRIK2, NLGN3, LMX1A, SLC18A2, UCN, CITED2, USP14, SKIL, DKK1, ZIC2, LHX2, CNTN6, SNX2, CHRM5, BTBD9, PDPK1, FLRT3, KIF3C, SLC6A17, HLA-DQB2, DLX2, GRIK1, ALKBH1, GFRA1, GABRA5, ANKRD11, DAPK1, SOX3, SHANK3, DLG4, RGS4, CHRNA2, ATXN2, SEMA3C, PEG3, EIF4H, GNB2, PRNP, RGS6, IL17RC, NRG1, ATAD1, UNC79, GRIA4, DCC, THRB, VAMP1, NTF3, B4GALT1, LAMB1, LIMK2, CXCR4, PSPN, PHGDH, PLCB3, CHST10, NRP1, FGFRL1, PSEN1, H2AC16, DOCK7, SIX1, SNAP25, GLB1, KCNN2, CSDE1, PRKG1, SSTR2, GABRE, VAC14, ENG, KCNAB3, MBD4, PRKCQ, IGF2BP1, VPS54, CIB1, MAGED1, BSN, CX3CR1, GRIN2B, SHCBP1, NEFM, GLP1R, CACNA1I, GRIA3, NR5A1, CNTNAP1, CDKN1B, KCNJ4, PPP1R1A
Column: NIHMS1537448-supplement-SI_dataset_2.xlsx-SI_Dataset_S2_MAGMA-neural-gene-Unnamed_48
Caption: of 698 manually curated gene sets with a neural theme (subdivided into eight categories) (**Supplementary Dataset 2**)

Genes (247): SSTR3, CHRNA1, SNCG, RYR3, SULF1, SLC12A6, KCNJ9, GABRG1, XRCC2, MYH10, CDON, RELN, TNFSF11, NFIA, KCNJ2, GRIN3B, GABBR2, TGFB2, ROCK2, PTK2, LHX1, NLGN1, GNAI3, KCNS3, GIPC1, SHH, CDK5RAP2, HHIP, ADAM22, GATM, NPTN, ARFGEF2, NRXN1, ABI2, LRRC4, VAMP2, TERT, SLIT1, CNTNAP1, C2CD4C, ARHGEF9, EN1, SOD1, APOE, STX12, RTN4, EYA1, SLC6A1, RASSF9, KIF3A, GNG7, COMT, MECOM, NTRK2, TACR1, KRT6B, ANKH, MPDZ, NEUROD1, SLC17A3, CACNA1C, NSMCE2, SLC18A2, AP1M1, ALDH1A2, FBXL20, ZIC5, PRLR, LBR, NF1, CCNF, FGF14, DLGAP3, CHERP, TPH2, HTT, MAN2B1, DST, MAP2K7, HOMER3, HTR1B, GLI2, JARID2, IDH2, GNB1, FEZ1, BEST2, GLRA1, RASGEF1A, PPP3CA, GLMN, CYP2C19, NFIB, TRPV1, CDK5R1, ARHGAP22, GJB1, MAGEL2, CNGA2, PRSS12, RAB2A, HSD11B1, MAPK8IP1, SFRP1, KCNH2, NLGN2, S100A10, NPC1, DLX5, CDKN1C, L1CAM, CDK4, ERF, AP3B1, HLA-DRB5, KCTD8, IL17F, FOS, SLC18A1, PLPPR4, CAMK2G, SNPH, SDC4, CHRNA6, NEFM, UNCX, FYN, DOC2A, ATP8B3, SOX4, RCAN2, TSNARE1, NEURL1, CRHBP, SYT1, SYNE1, CTDSP1, GDPD5, ELL3, DSCAM, SV2B, NHERF1, PDGFB, USP44, ADGRG1, PPEF1, PLAT, SLC6A3, BOK, MBP, GUSB, GRIN2C, PTEN, ZNF700, PGAP1, TXN2, WASF1, DLC1, GRIN1, LRP8, OGDH, LZTS1, SERPINF1, IGF1, PLCB4, PFDN5, PSAP, PLXNA1, OPA1, ERBB3, CHRNA3, CYLD, PCSK1, NTRK1, GRIA4, ATP6V0D1, GNA15, SHANK2, KIF5A, DDIT3, DLX6, VDR, TBL1XR1, PLXNA3, OLIG2, DNM1, EGR2, MED31, SCN1A, PLK2, GNG11, RAPSN, WWC1, PLOD3, TUBA1A, LYST, GABRB2, BATF3, DRD2, GRID1, VPS39, FZD3, LCA5, FMR1, SLC8A3, LRRC4B, PARK7, GNB3, ICA1, CACNA1H, SCN5A, SLC9B2, CATSPERD, MNX1, SOX11, GRIK2, H2AC17, KCNN3, PRKCA, CADPS2, DLG4, GJA10, CHD7, NPY2R, GRM1, HOMER1, STX1A, TLCD3B, TCF7L2, RAD54L2, DNAJC6, NAIP, FKBP1B, SNAPIN, POU4F1, HLA-DRA, NEFH, HIVEP3, RYR1, GFAP, SNX5, DGCR2, KCNE1, KCNJ5, MCFD2, FOXD3, GRIK5
Column: NIHMS1537448-supplement-SI_dataset_2.xlsx-SI_Dataset_S2_MAGMA-neural-gene-Unnamed_49
Caption: of 698 manually curated gene sets with a neural theme (subdivided into eight categories) (**Supplementary Dataset 2**)

Genes (237): SLC17A6, NPY5R, SYNE1, DFFA, SLC22A3, HTR1D, WASF3, CREM, CADPS, NRXN3, LRRC4C, DAB1, SIX3, DNAH5, HOOK3, LMX1A, PTPN9, NKX2-1, CACNA1G, GNGT1, FGF2, BRAF, FYN, BTBD10, WASF1, CAMK4, MAGED1, COBL, ATP1B1, NEUROD2, SLC12A6, UCN3, AKAP6, EIF2B4, PPP1R14C, SNX9, TMEM107, TRPC1, KMT2A, RPH3AL, RAB17, PRSS12, GLI3, MACF1, HIF1A, H2BC11, MCPH1, CDO1, SPP1, DEAF1, EXOC5, HECTD1, VAMP1, CNTN2, LEPR, OTX2, SNTA1, LDLR, TCF7L2, NTRK2, GRIK3, NPM1, KCNH3, IFT122, FA2H, ACTR3, INCENP, PAX2, FSHR, FOXA2, EPB41L1, GNAT2, AKR1C2, GNAO1, LAMA5, TRPV1, SLC23A2, CAMTA2, PPARD, SOX8, GHR, HMX1, PRKD1, GABRG2, FARP1, CHRNA7, ABI2, ADNP, HYDIN, KCNJ10, MAVS, SMO, SLC18A2, CRHR1, KCNN4, DMP1, SYP, MAP2K1, ATP5F1A, LZTS1, PRDM8, F2R, SLC12A2, SLC6A4, GRIN2D, PTGER2, UNC13C, NTN4, ST8SIA2, ISL2, RET, CELSR1, ANKRD1, CYP2C9, ADGRL1, CCT3, ZEB1, NPFF, SERPINE2, NR4A2, FGF8, NMUR1, SV2A, CASP2, DLX6, DNASE2, KLK8, KDM2B, IGF1R, SOX11, ANO1, PSEN1, USP18, SLIT2, SCN8A, ZIC2, CDK5, TUBA1A, FXYD4, PTGER4, WASL, PAFAH1B1, SSTR4, REST, NCKIPSD, HBA2, NAGLU, HSD17B2, CHRNA4, SHANK3, GNG8, GABBR2, ATP8B4, SYN1, XRCC6, LURAP1L, CD247, MAP3K14, DRD3, CACNA1D, USP14, LIG4, NGF, BCKDHB, BRWD3, FLNA, TNIK, TRRAP, PPP3CB, CLCA4, NPY4R, CHRNA2, ARID5B, LBX1, ITGB2, GABRB3, CCR10, NAA10, MGAT1, NEFL, HLA-DRB1, GRM5, ATP12A, HES5, PCSK2, FOS, IL23R, LBR, NCSTN, CATSPER3, DVL2, MAP3K1, PIP5K1C, PTPRA, KLHL22, NR2F1, STX12, SEMA6A, KCNQ4, BACE1, HCN4, PPP1R17, TH, CLN8, NMUR2, SYNPO, GRIN1, KCNJ6, NLGN3, FGFRL1, PF4, HOMER2, GNB2, MT3, GNG3, NEFH, KCNF1, SH3PXD2A, CNR1, FAN1, CBLN2, SLC6A1, UNC13B, GRID2, HK1, BLOC1S6, NFIB, RIMS1, COL4A1, HLA-E, RYR2, GALR1, PHOX2B, SLC9C1, PAX8, EYA1, SHH
Column: NIHMS1537448-supplement-SI_dataset_2.xlsx-SI_Dataset_S2_MAGMA-neural-gene-Unnamed_50
Caption: of 698 manually curated gene sets with a neural theme (subdivided into eight categories) (**Supplementary Dataset 2**)

Genes (237): CHRNA5, MMP17, POU2F2, ERC2, C1QA, TGFB1, DRD4, MGAT2, USP14, GCK, SEMA3A, H2BC12, RABAC1, GBF1, KCNB2, NF1, GRIA1, SLC18A3, GUCA1A, PTPN11, SMPD1, GNB3, G3BP1, MAPK1, GRM7, RAB3GAP1, UCP2, SLC2A1, DGCR6, DNAH5, CDKL5, KCNAB1, HMG20B, DYM, CD40LG, RARB, NMU, RAPGEF3, GNGT2, WNT1, NTSR1, OSR2, FBXO45, NEUROD1, CNTNAP2, FGFR1, HYDIN, LAMC1, SLC6A8, CDK16, PPP2CA, FAM81A, PTK2, PTX3, NFE2L2, NR2E1, RAF1, SHANK2, ALDOA, TRPA1, SSTR5, RYR3, PRKCZ, DAB2IP, ARHGEF6, CYP2D6, DOCK7, LIPA, RORA, CHRNA9, HDAC2, PACSIN1, CREB1, SLC24A2, GHSR, SYNDIG1, KCNG1, E2F5, KCNH4, SCRIB, SERPINA1, SLC18A2, NLRP10, LAMA2, CATSPER4, HOXA1, DNM1, F2RL3, SORT1, HTR2A, ANK3, NCKAP1, CHRNA3, KCNQ1, MECP2, SYT1, KCNMA1, DLG2, HBB, KCNJ11, ATP9A, CDKN1C, NR3C1, DIAPH1, GABRG3, CDX1, PYY, LHX6, KIF5C, STN1, GLRB, EPM2A, SLC9C2, TH, BSN, RGS1, NRCAM, EIF2B2, PLAG1, ID4, GNG4, ZNF32, CA7, GABBR1, B4GALT1, IL6, CLIC4, PPT1, SPTBN2, APC2, SIGMAR1, SNCA, OTX1, CASP3, NR4A2, GATAD2A, LEF1, CAMKK2, PAX3, EDARADD, MPV17, FOSB, CPLX4, TACC3, ZEB2, GRIK1, DNER, LMAN1, FYN, STX1B, PTPRJ, ATP6AP2, STK4, CKB, LRRK2, CCKAR, NRP2, ZBTB46, MTF2, VAMP5, NRAS, CAPRIN1, NFIX, SCN8A, NLGN2, KSR1, SEC24C, LHX8, ASPM, HLA-F, TAL1, LMNB2, HAND2, GPD1L, LRP6, SYNPO, ERBB3, FGF8, NRXN1, CACNA1F, BLOC1S6, DYNLT1, GRIK4, SPTBN1, OPA1, HOXA2, COL4A2, WFS1, TRPC3, DISP1, RIN1, SYN2, SARM1, GRIK2, GRB2, PPP3CC, GABRQ, PPP1R1B, PAX6, KCNJ8, GNGT1, GRIN3B, CPLX2, BTRC, DMP1, PLPPR4, HTR3A, TMEM273, NEFL, CNBP, FURIN, MAP3K3, PIP5K1C, DLX1, AP3M1, CRHR2, VANGL2, GATA3, VAMP8, GNPAT, HOMER1, GBA2, SPTA1, FAM91A1, GNAO1, HMOX1, CRHBP, IRX3, GNB1, CELF2, RMI1, BAMBI, CREB3, CD83, TSC2, DOCK3, FBLN1
Column: NIHMS1537448-supplement-SI_dataset_2.xlsx-SI_Dataset_S2_MAGMA-neural-gene-Unnamed_51
Caption: of 698 manually curated gene sets with a neural theme (subdivided into eight categories) (**Supplementary Dataset 2**)

Genes (241): OVOL2, B3GNT2, LIAS, PAX6, SLK, NTF3, HEXA, GABBR1, FDFT1, RARRES2, NPAS3, CRHR1, SLC8A2, WNT5A, HHEX, LLGL1, RAB11A, PPP1R9B, CALY, MTA1, H2BC13, CPLX1, AP3M1, KALRN, PDE10A, CHRNA4, DNM2, DGCR6L, MKS1, SLC6A3, CCR2, FOXC1, SNAP23, RASGRF1, TPCN1, IREB2, PRKN, CSF1, SELENOP, LAMA1, HRAS, ZEB2, PHACTR3, NEUROD2, GNGT2, STX4, ZBTB18, KCNH1, GNB4, EDA, GIPC1, MAGOH, GNB2, CDIP1, GIPR, CPLX3, LGALS1, BTG3, CNTNAP1, FLRT3, TNR, IL34, SOD2, BTBD9, COBL, GABRP, OTX1, NFE2L2, IFT57, SYT1, PAX2, P2RX2, CCKBR, SLC3A2, OTC, TRPC4, ELP1, NRDC, SUZ12, FGF9, P2RX1, WNT3A, KCNAB2, GABRA1, HLA-A, TACR2, TBX15, PPP2CB, GRM4, SHANK2, DCLK1, TACR1, REN, DNMT3B, EIF4H, STK11, SYT4, GFI1, FGFR3, UTS2, SMPD1, SLITRK5, PKD2L1, CHD7, TGFB1, AAK1, RPS6KA5, NRG1, UNC5C, TP73, CENPA, DLX1, COL4A3, MAP3K5, WASF2, ABCG1, KCNK6, ATP9B, PFDN1, SLC18A2, SSTR1, PPP3R1, TLX3, GPRC5B, HOXA2, OGT, ARID5B, NTRK2, P2RX7, CLCN2, PLG, TRIM71, MAP2, KATNAL2, FEZ1, NBEA, DLG3, NRXN2, SEC24D, TWIST2, SLC32A1, KCNH5, TBXT, PICK1, CACNA1C, PRKAB1, KCNJ12, SOBP, SPTBN4, RAB33A, AGRN, CHRNB1, PSEN1, SHANK3, TP53BP2, CLIC5, GRID2, PANX1, PKDCC, RAB10, RPL38, ZNF292, PRG2, HTR2B, ABR, HLA-G, KCNJ11, EIF2B5, DKK2, KHDC3L, CREBBP, CD81, SNCG, GM2A, CNTN4, GNG13, CABP1, DAGLA, TAC1, CLDN5, RCAN3, KCNQ1, OTX2, MED12, CD300LF, DRGX, GRIK5, MAPK3, ESR2, MYO6, TAMALIN, POU4F1, MYH1, AP3D1, PINK1, EBP, REL, CRMP1, PCLO, LASP1, PEX2, GNG5, CHRNA6, CYP3A4, PLXNB1, KCNQ2, SLC14A2, ITGA6, PLXNB2, LMO4, GH1, GABBR2, CDO1, NMUR2, GUCY2D, RIMS1, HOXB1, DNAH5, MAS1, ZNF488, CACNG2, MYCN, DSCAML1, FBN1, CCR10, UNC13A, AP3B2, KL, GRIK2, RLN3, BAIAP2, MGAT3, DSCAM, TRIM32, DLG2, CACNA1G, FYN, OGA, CASP4, DLX2, THY1
Column: NIHMS1537448-supplement-SI_dataset_2.xlsx-SI_Dataset_S2_MAGMA-neural-gene-Unnamed_52
Caption: of 698 manually curated gene sets with a neural theme (subdivided into eight categories) (**Supplementary Dataset 2**)

Paper: PMC6778520 (part 5 of 22)
